Paper: PMC6023907
Gene lists read by software from the paper's tables and supplementary files (Rummagene). Names were converted to human gene symbols, whatever the organism studied; row order is not kept.

Column: 41439_2018_Article_14.nxml--Gene_name
Caption: heterozygous LOF mutations in both of the two predominant non-syndromic CS genes, SMAD6 and TCF**1**  Rare loss-of-function variants identified in a child with complex craniosynostosisRIIAD1ENPP6SMOC1TCF12SMAD6ZNF551
Genes (6): RIIAD1, SMOC1, TCF12, ZNF551, SMAD6, ENPP6

Column: 41439_2018_14_MOESM1_ESM.docx-0-Gene_Name
Caption: heterozygous LOF mutations in both of the two predominant non-syndromic CS genes, SMAD6 and TCF**1**  Supplementary Table 1
Genes (11): DDR1, CHMP5, KMT2B, CLUH, CAPN14, MRI1, GAL3ST3, NDUFB9, IQGAP2, TMPRSS6, TRAPPC2L
